Paper: PMC5112847
Source: Rummagene, which extracts columns of genes from supplementary tables. Genes are given as human symbols even where the study used another organism, and not in the table's order.

Column: pone.0166628.s012.xlsx-hepc_all-Unnamed_11
Caption: of exome array variants (total N 3,226) revealed no significantly associated SNVs for hepcidin (**S12 Table**)  Exome array single variants results.(XLSX)  Click here for additional data file
Genes (38): ADAM19, ADGRV1, AGTPBP1, APBB3, AVEN, CENPF, COL4A4, CYP19A1, DNAH11, DNAH12, FSTL5, GCFC2, HEATR1, HEATR4, HEPACAM2, KIAA0753, KMT2E, LETMD1, MACF1, MFHAS1, NACC2, NLRP9, OR4D11, PATL1, PCDHB1, PCDHB5, PKD1L2, PLXNA4, RUFY4, SHOC1, SLC22A1, STAM2, TAF2, TMEM14B, USHBP1, ZNF208, ZNF76, ZWILCH

Column: pone.0166628.s012.xlsx-hepc_sub-Unnamed_11
Caption: of exome array variants (total N 3,226) revealed no significantly associated SNVs for hepcidin (**S12 Table**)  Exome array single variants results.(XLSX)  Click here for additional data file
Genes (41): ADAM19, AGBL1, AGTPBP1, CDK13, CEACAM5, CENPF, CEP104, CFAP410, CPZ, CTCFL, FAAP100, FSTL5, HMOX2, LMO7, LRRC25, MAP3K13, MME, MRGPRE, MRPS35, MTR, MYL5, OC90, OR4D11, PATL1, PCK2, PHACTR4, PKHD1L1, PTPN13, RFX3, RFX7, ROBO3, RPS6KC1, SLC27A4, TADA1, TMEM131, TTC21A, TTLL10, USP20, XDH, ZNF208, ZNF534

Column: pone.0166628.s012.xlsx-hepc_ferr_all-Unnamed_11
Caption: of exome array variants (total N 3,226) revealed no significantly associated SNVs for hepcidin (**S12 Table**)  Exome array single variants results.(XLSX)  Click here for additional data file
Genes (34): ANKRD42, ATP6V0A2, AVIL, C2, CCT8, DLG5, DNAH17, IGDCC4, IRX5, LELP1, LUZP2, MCM4, MIS18BP1, MTR, MYH8, MYO10, MYO16, NAV2, PAPSS1, PPDPFL, PPT1, SCML4, SCRIB, SCTR, SEMA3E, SIM2, SLC9B1, SPATA6L, TGIF1, TMEM207, TRIP11, TTC7A, WDR36, ZC3H11D

Column: pone.0166628.s012.xlsx-hepc_ferr_sub-Unnamed_11
Caption: of exome array variants (total N 3,226) revealed no significantly associated SNVs for hepcidin (**S12 Table**)  Exome array single variants results.(XLSX)  Click here for additional data file
Genes (39): ALDH1B1, ALOX15, ANKRD42, AP3M1, ATP6V0A2, AVIL, BRIP1, CACNA1H, CCT8, CLTCL1, CTSW, DMRTA2, HPS1, KNDC1, LRRC8A, LRRFIP2, LUZP2, MAP4K5, MAP7, MASP2, MIS18BP1, MTR, MYH8, MYRIP, NIPAL4, NR2C1, PAPSS1, PLK1, PPDPFL, PPT1, SCTR, SLC9B1, SPATA6L, TMPRSS2, TTN, TXNDC2, WDR36, ZFYVE16, ZNF446

Column: pone.0166628.s012.xlsx-hepc_TS_all-Unnamed_11
Caption: of exome array variants (total N 3,226) revealed no significantly associated SNVs for hepcidin (**S12 Table**)  Exome array single variants results.(XLSX)  Click here for additional data file
Genes (34): ABCA13, ADGRV1, ANKRD12, APBB3, ARID5B, CIROZ, CRYBA1, CYP19A1, DNAH11, DNM1L, EEF2K, EIF3B, FBXW5, GCFC2, MACF1, MAN1B1, MCCD1, MCM4, NLRC5, NOM1, OMA1, OR4E2, PCNT, PLAGL1, PLXNA4, PTPRQ, SACK1B, SCUBE3, SLC22A1, STAM2, THEM4, TNF, ZKSCAN5, ZNF732

Column: pone.0166628.s012.xlsx-hepc_TS_sub-Unnamed_11
Caption: of exome array variants (total N 3,226) revealed no significantly associated SNVs for hepcidin (**S12 Table**)  Exome array single variants results.(XLSX)  Click here for additional data file
Genes (40): AGBL1, ANKRD12, ARID5B, CFAP410, COL4A4, DOP1A, FZD4, LAMA5, LAMB3, LRP10, LRRC25, MAGI3, MAP3K13, MIS18BP1, MLLT10, MME, MTUS1, MYL5, MYO10, NOM1, OC90, OR1S1, OR4D11, OR9Q2, PATL1, PCNT, PEG10, PHACTR4, PKDREJ, PKHD1L1, PLK3, PTPN13, ROBO3, SDR9C7, SPMIP4, STAC2, THSD7B, TMIE, ZMPSTE24, ZSWIM2

Column: pone.0166628.s009.xlsx-Hepcidin_all-Gene
Caption: Gene-based analysis (**S9 Table**)  VEGAS results.(XLSX)  Click here for additional data file
Genes (161): ACTC1, ADAMTS14, ADM2, AICDA, ANTXRL, ARFIP2, ARHGAP15, ARID1B, ARID3C, ASB18, ATG7, ATP2A3, ATP6V0D2, BMAL1, BOD1, BTAF1, C16orf82, C1orf87, CA9, CACNA1C, CALN1, CASQ2, CCDC40, CDH22, CDKN1B, CEACAM16, CEMIP2, CERS4, CIBAR2, CKAP2L, CLEC4M, CMKLR1, CNFN, CNN3, CNTFR, COL23A1, COL8A1, CPLX2, CREBL2, DEFB129, DGKQ, DMP1, DNAAF3, DNMT1, DOCK10, DUOXA1, ECSCR, ECT2, EDEM1, ERI1, FAIM2, FIGN, FLVCR2, FOXO6, FSD1L, FUT2, FZD4, GPATCH2L, GPR107, HINT3, HK1, HSD11B1, ID3, IRF2BP1, KATNAL1, KLHDC10, KRT13, LCP1, LRP1, LRRK1, LRSAM1, MAMSTR, MAPK11, MBD3L1, MCAM, MCPH1, MEGF6, MGAT4C, MORC1, MRPL28, MRPL37, MRPL57, NAPSA, NCOA5, NIBAN3, NMRK2, NREP, NUPR1, OPTN, OR2T4, OR2T6, OR52B6, OSMR, PDLIM5, PHF14, PHLDB3, PKIB, PLCL2, PLET1, PMP2, PPP1R17, PPTC7, PROSER2, PRPF19, PTAFR, PTGR3, PTPRH, PTS, RALGAPA1, RASAL1, RASIP1, RBP3, RGS20, RHEB, RPL7, RRAGD, RTN4RL2, S100A11, SAMD4B, SCUBE1, SEC24A, SFRP2, SGIP1, SLC15A3, SLC22A12, SLC40A1, SLC9A2, SLITRK1, SMDT1, SPATA6L, SPOCK1, SPOCK2, STAP2, STN1, SULT2B1, SYNDIG1L, TBC1D7, TEC, TESK2, TLE2, TMCO4, TMEM109, TMEM132A, TMEM221, TMOD4, TNNI3, TRABD2A, TRAF3IP3, TRIM49B, TRMT11, TTC21B, UBR7, UGT2B15, VANGL1, WNT2B, ZFAND2A, ZNF28, ZNF335, ZNF518A, ZNF79, ZYG11A

Column: pone.0166628.s009.xlsx-Hepcidin_subset-Gene
Caption: Gene-based analysis (**S9 Table**)  VEGAS results.(XLSX)  Click here for additional data file
Genes (162): AAMP, ABCA9, ADAMTS14, ADAT1, ADK, AGL, AICDA, ANTXRL, APELA, ARHGEF12, ARID1B, ATP2A3, AXIN1, AXIN2, BBS9, BMAL1, BORCS8, BRME1, BTAF1, C1orf87, C8orf34, CACNA1C, CALCOCO2, CAMK2N1, CARHSP1, CASQ2, CDC14C, CDH18, CEACAM16, CEMIP2, CGAS, CHRNA2, CIBAR2, CLK4, CLRN3, CMKLR1, CREBL2, CRISP3, CRYGD, CUL3, DAND5, DCLRE1C, DECR1, DENND5A, DMP1, DNAAF3, DTD2, DYRK1A, ECSCR, ECT2, EML6, ENTPD2, ERCC6L2, ERICH6B, FAIM2, FAM24B, FBXO16, FBXO48, FGFR4, FIGN, FUCA2, FUT2, G0S2, GABARAPL2, GCNT1, GGCT, GPBAR1, HAGHL, HHATL, HOXC11, HRK, HSD11B1, IBSP, IDH2, IQCJ, IQCJ-SCHIP1, IRF2BP1, IRF2BPL, KCNJ9, KCTD17, KLF2, KLHDC10, KRT9, LGALS2, LGI1, LMF2, LOX, LRP1, LY86, MAT1A, MBD3L1, METTL13, MGARP, MGAT4C, MMS19, MORC1, MRPL28, MSI1, MYPOP, NAGA, NANOS3, NCOA5, NDUFA6, NLRP7, NR1I3, ONECUT3, OR3A2, OR51S1, PAF1, PARP1, PCIF1, PDRG1, PDXK, PHETA2, PITPNM1, PKIB, PLD4, PMM2, PRAMEF11, PTPRH, RANBP1, RCVRN, RFK, RFXANK, RGS20, RGS8, RHEB, RTN4RL2, S100A7A, SAE1, SEC16B, SFT2D3, SHC2, SLC40A1, SLITRK1, SLK, SMDT1, SMIM21, SMKR1, SPARC, SPATA6L, SRRM4, SRSF9, STOML3, TBCA, TERF2IP, TMCO4, TNNI3, TOX2, TRIM34, TRIM6-TRIM34, TRMT2A, TRNAU1AP, UPK3A, UROS, VCL, WFDC10B, WFDC11, WWOX, ZDHHC16, ZDHHC8, ZNF335

Column: pone.0166628.s009.xlsx-Hepcferr_all-Gene
Caption: Gene-based analysis (**S9 Table**)  VEGAS results.(XLSX)  Click here for additional data file
Genes (186): A2M, ABLIM1, ACSM4, ACSS3, ACTN4, ADGRL3, AICDA, ANAPC7, ANKRD31, ANTXRL, ASB1, ATCAY, ATF6B, B3GAT2, BHMT, BOLA1, BRD3, BRD3OS, C12orf76, C20orf202, CAMKK1, CAPN12, CARMIL1, CASR, CDHR3, CHCHD10, CHODL, CHPT1, CIMIP4, CRACD, CSTA, CTHRC1, CYP2A13, DAAM2, DCAF13, DHRS4L2, DIO2, DNAAF5, DNAI1, DPRX, DRD4, DTX1, DUSP16, DYNC2I2, E2F2, EIF3B, EXOSC2, FAM81A, FECH, FER, FGD3, FKBP15, G0S2, GLT6D1, GMEB2, GPN3, GPR26, GPR63, GRB10, GRXCR1, H1-2, H2AC4, H2BC1, H3C3, H4C2, HACE1, HAUS8, HBS1L, HELZ, HES6, HFE, HLCS, HMOX1, HOMER1, HOXD13, HRAS, HVCN1, IFT81, IL20RA, IQCF5, JARID2, KCNB1, KCNJ3, KCNK3, KCTD17, KLF2, KPNA2, KXD1, LDLRAD2, LHFPL7, LRRC56, LTA, LYZL6, M6PR, MAP3K6, MARCHF4, MASP2, MBD3L1, MCUR1, MED18, MGME1, MKX, MMP9, MOCS1, MORC1, MOXD1, MPHOSPH10, MPST, MRPL54, MRPS25, MS4A13, MS4A2, MS4A6A, MS4A8, MT4, MUC16, MUCL1, MYO9B, MZT1, NCBP2, NCOA5, NEFL, NELFA, NLRP9, NPIPA1, NR2C2, NUCB1, NUDCD3, OR5AR1, OTUD3, PCIF1, PDC, PHC1, PIRT, PNMA2, PNPLA1, POM121L2, PPP1R21, PPTC7, PRR21, PRTN3, PTDSS2, PWWP2B, PZP, RAD21L1, RALA, RFC1, RIPOR3, RNH1, SAE1, SAXO6, SCG3, SCGN, SELENON, SENP5, SH3GLB2, SIRPG, SLC17A1, SLC17A2, SLC17A3, SLC17A4, SNX5, SPTAN1, STON1, STON1-GTF2A1L, STYK1, SYNDIG1L, TACC2, THEMIS, THPO, TMPRSS6, TRAM1, TRIM38, TST, USP13, VEGFA, VPS29, VRK1, VSTM1, VSTM2A, XKR9, YTHDC1, YTHDC2, ZFP57, ZNF184, ZNF335

Column: pone.0166628.s009.xlsx-Hepcferr_subset-Gene
Caption: Gene-based analysis (**S9 Table**)  VEGAS results.(XLSX)  Click here for additional data file
Genes (222): A2M, ACTN1, ACTN4, ACVRL1, ADAM33, ADCY1, ADGB, AICDA, ALG8, AMN1, ANAPC7, ANGPTL7, ANTXRL, APOL3, ARB2A, ARPC3, ATF6B, ATP2A2, AZU1, BCL7C, BDKRB1, BIRC3, BORA, BORCS5, C17orf100, C20orf202, CAAP1, CAMKK1, CAPN12, CARMIL1, CASP7, CD8A, CDHR3, CIMIP4, CNRIP1, CPA4, CRACD, CRTAM, CTDP1, CTHRC1, CUL3, DCAF13, DGAT2, DIO2, DNAAF5, DNAI1, DNAJC6, DSG4, DTX1, DUSP16, DYNC2I2, EIF3B, EIF3H, EIF4EBP1, ERI3, ESPL1, ETFBKMT, EXOSC10, EXOSC2, FABP7, FAIM2, FAM110C, FAM216A, FAM227A, FKBP15, FLI1, G0S2, GLT6D1, GNA14, GPN3, GRB10, GRXCR1, GTPBP1, H1-2, H2AC4, H2BC1, H3C3, H4C2, H4C3, HACE1, HAUS8, HES6, HFE, HLCS, HOXD13, HVCN1, IFI27L1, IFNAR2, IFT81, INPP5E, KCNB1, KCNJ3, KCNK9, KCTD17, KIAA0753, KLF17, LCN2, LEO1, LGALS7B, LMNB1, M6PR, MAP3K6, MAU2, MBD3L1, MED31, MEDAG, MMS19, MOCS1, MORC1, MPST, MRGPRG, MS4A13, MS4A2, MS4A6A, MS4A8, MTOR, MUC16, MUCL1, MYO9B, MZT1, NCBP2, NDUFB7, NDUFC2, NDUFC2-KCTD14, NEFL, NELFA, NLRP9, NPEPL1, NRP2, NXPE4, OR5AR1, OR8J3, OTUD3, PAM, PCIF1, PDC, PDGFB, PDK2, PHC1, PIRT, PKD1, POM121L2, PPIP5K2, PPTC7, PRTN3, PSMA1, PWWP2B, PZP, RAD21L1, RAD9B, RANBP1, RBBP8, RFC1, RIPOR3, RPP21, SAE1, SAXO6, SCG3, SCGN, SEC16A, SEC24A, SENP5, SH3GLB2, SIK3, SIRPG, SLC17A1, SLC17A2, SLC17A3, SLC17A4, SLC25A26, SLC25A32, SLC6A1, SMDT1, SNURF, SOX11, SPMIP7, SPTAN1, SRM, STOML1, STOML3, STON1, STON1-GTF2A1L, STX16, STYK1, SUCO, SUGP1, SUN2, TACC2, TCTN1, TEX26, THEMIS, TMOD2, TMOD3, TMPRSS6, TNNT2, TOMM22, TRAF2, TRAM1, TRIM38, TRIM39, TRIM39-RPP21, TRIM64C, TRMT2A, TST, TXNDC17, UCKL1, UNC5CL, VPS29, VRK1, VSTM2A, XKR9, YTHDC1, ZAR1L, ZDHHC16, ZDHHC8, ZFAND2A, ZNF165, ZNF184, ZNF335, ZNF462, ZNF512B, ZPBP

Column: pone.0166628.s009.xlsx-HepcTS_all-Gene
Caption: Gene-based analysis (**S9 Table**)  VEGAS results.(XLSX)  Click here for additional data file
Genes (156): ABITRAM, ACTL6B, ADAMTS14, ADM2, AGBL2, AICDA, ANTXRL, AP4S1, ARFIP2, ARHGAP5, ARHGEF37, ASB18, ATP2A3, BATF, BTAF1, C1QTNF5, CACNA1C, CD180, CDH22, CEACAM16, CEACAM8, CERS4, CFAP263, CKAP2L, CKAP5, CLEC4M, CMKLR1, CNN3, COL23A1, CPEB3, CREBL2, CTNNAL1, CUL3, CXCL1, CYP7B1, DEFB129, DMP1, DNAAF3, DNMT1, DUOXA1, DUOXA2, ECSCR, ECT2, EPHB6, ERI1, EYA3, F2, FGFR4, FLVCR2, FNBP4, FSD1L, FUT2, FXYD3, FYB1, FZD4, GPATCH2L, HIF1AN, HSD11B1, IBSP, KCTD17, LGR4, LRRK1, MAMSTR, MARCHF5, MBD3L1, MCAM, MCPH1, MFRP, MGME1, MORC1, MPST, MRPL28, MRPL57, MTCH2, MUTYH, NALF1, NDRG2, NDUFB7, NDUFB8, NHLRC3, NR3C1, NSUN4, NUB1, NUP160, NUPR1, OR7C2, OXCT2, PAN3, PCCA, PDLIM5, PDRG1, PDXK, PI16, PLCL2, PLET1, PLN, PMP2, PPP1R9B, PROSER1, PROSER2, PRSS54, PTAFR, PTGR3, RAB3IP, RCAN2, RGS20, RNF19B, RNF26, RRAGD, RSPH14, SALL3, SAMD4B, SAR1B, SCRIB, SEC31B, SFRP2, SLC10A1, SLC15A3, SLC35B1, SLC40A1, SLITRK1, SNX5, SPATA6L, SPIDR, ST8SIA4, STN1, STOML3, STRIP2, SULT2B1, SYNDIG1L, TARS1, TBC1D7, TESK2, TLE2, TLE6, TMEM132A, TMEM59, TMPRSS12, TMPRSS6, TNNI3, TOE1, TRABD2A, TRAF3IP3, TRIM49B, TST, TTLL12, UBE2M, UBR7, UGT2B15, UNC5D, WNT7B, YWHAG, ZBTB18, ZNF518A, ZSWIM5, ZYG11A

Column: pone.0166628.s009.xlsx-HepcTS_subset-Gene
Caption: Gene-based analysis (**S9 Table**)  VEGAS results.(XLSX)  Click here for additional data file
Genes (187): AAMP, ABI3, ABITRAM, ACP7, ADAMTS14, ADK, AGL, AICDA, ALG10B, ANTKMT, ANTXRL, AQP10, ARHGEF12, ARID1B, ATP6V1G1, BMAL1, BORCS8, BORCS8-MEF2B, BRINP2, BRME1, BTAF1, C11orf71, C11orf87, C1orf87, CACNA1C, CACNA1I, CAMK2N1, CARHSP1, CASD1, CASP7, CCDC149, CCDC3, CCDC78, CCR3, CD44, CDC14C, CEACAM16, CFAP95, CGAS, CHRNA2, CLK4, CLRN3, CMKLR1, CRISP3, CRYGD, CTDSPL2, CTNNAL1, CUL3, DAD1, DAND5, DECR1, DMP1, DNAAF3, DOCK9, DPRX, DUOXA1, DUSP5, DYRK1A, ECT2, EEF1AKMT1, EIF3J, EIPR1, EML6, ENTPD2, EPHA1, EVA1B, FASTKD2, FGFR4, G0S2, GAS2, GDF10, GGCT, GPR61, GPR63, GYPE, HAGHL, HAUS3, HGD, HLA-F, IBSP, IDH2, IRF2BP1, IRF2BPL, ITGA9, KARS1, KCNJ9, KCTD17, KLHDC10, LAT2, LOX, LRP1, LRRC37A3, LRRN4, LY86, MARCHF5, MAT1A, MBD3L1, MBL2, MC2R, METTL13, MGARP, MGME1, MMP11, MMS19, MORC1, MPST, MRPL57, MSI1, MUC16, NAGA, NANOS3, NCBP2, NCOA5, NDUFA6, NDUFAF4, NHLRC3, NLRP7, NSUN4, NUPR1, ONECUT3, OR7C2, OR7E24, OXCT2, PCIF1, PDE2A, PDE3A, PDK1, PDRG1, PDXK, PHETA2, PKIB, PLCL2, PLD4, PLEKHF2, PMF1, PMF1-BGLAP, PMM2, POLN, PPP1R9B, PPP2R5D, PRAMEF11, PRLHR, PTK2B, PTPRH, PUS7L, RAB3IP, RBM7, RFXANK, RGS20, RGS8, RNF26, RRP12, SAMD4B, SEC16B, SEC24A, SERPINE2, SLC40A1, SLITRK1, SMDT1, SMIM21, SNX5, SPATA22, SPATA6L, SRRM4, ST3GAL6, STN1, STOML3, SYNDIG1L, TBC1D7, TBCA, TERF2IP, THOC3, TMPRSS6, TNNI3, TREH, TRIM34, TRIM6-TRIM34, TRNAU1AP, TST, TXNL4A, UPK3A, VCL, VPS13B, XPO4, ZDHHC16, ZNF335, ZP2
